Paper: PMC3735473
Gene lists read by software from the paper's tables and supplementary files (Rummagene). Names were converted to human gene symbols, whatever the organism studied; row order is not kept.

Column: 2046-9063-9-14.nxml--Unnamed_0
Caption: Correlation analysis (Table **5**)  Correlation co-efficient analysis of physicochemical properties of water and total cyanobacterial species (TCS)pHTSSTDSDOBODCODNO3PO4TCS
Genes (5): ART4, BCL2L11, NBL1, SNRPB, TCOF1
